Paper: PMC6775540
Gene lists read by software from the paper's tables and supplementary files (Rummagene). Names were converted to human gene symbols, whatever the organism studied; row order is not kept.

Column: bonejointres-08-414.nxml--Gene
Caption: housekeeping gene; target-specific sense and antisense primers used for RT-PCR analysis are listed in **Table II**  Real-time-polymerase chain reaction (RT-PCR) primer sequences and polymerase chain reaction (PCR) conditionsTenogenic marker geneSCXTNMDOsteogenic differentiationALPLCOL1A2RUNX2Adipogenic differentiationLPLPPARG2Chondrogenic differentiationCOL2A1ACANCOMPTenogenic differentiationFOSVIMPTGS2Internal controlEF1A
Genes (13): FOS, PPARG, ACAN, RUNX2, SCX, VIM, ALPL, COL1A2, PTGS2, TNMD, LPL, COL2A1, COMP
